Paper: PMC13755564
Source: Rummagene, which extracts columns of genes from supplementary tables. Genes are given as human symbols even where the study used another organism, and not in the table's order.

Column: v1.xml-TABLE_1-Gene_symbol; mmc1.docx-2-Unnamed_0
Genes (8): AFM, CCL25, CNDP1, EGFR, INHBA, INHBC, MET, RBP4
